Gene lists read by software from the paper's tables and supplementary files (Rummagene). Names were converted to human gene symbols, whatever the organism studied; row order is not kept.

Genes (17): ACTB APCS C1QB C1QC C1R C2 CDC5L DAAM2 DEFA1 DPF3 LAMB4 LRG1 MRTFB PGLYRP2 PPBP SERPINF1 TTR
Column: medi-100-e27829.nxml--Unnamed_1
Caption: At the same time, it was established that only **2**  The most significantly altered proteins segregate types of diabetic fetopathy from the control group and T2DM patients who gave birth of healthy newborns. Fold-change as the median measures is represented in a logarithmic (log2) scale. The adjusted P value reported after Bonferroni correction for multiple testing. Significant fold-changes are color filled in the tablePrimary gene nameSERPINF1TSP1DPF3CO4AC1QCTTRC1QBACTBCDC5LCO5APCSDAAM2LAMB4DEF1 ∗CXCL7 ∗PGLYRP2 ∗C1RCO2LRG1MKL2

Paper: PMC8589259
